Paper: PMC8851272
Gene lists read by software from the paper's tables and supplementary files (Rummagene). Names were converted to human gene symbols, whatever the organism studied; row order is not kept.

Column: mmc7.xlsx-cell-cell_interactions_sham-gene_a
Caption: Multimedia component 7
Genes (346): ACE2, ACKR1, ACKR3, ADCYAP1, ADGRG5, ADGRL1, ADGRV1, ADORA1, ADORA2A, ADORA2B, ADORA3, ADRB2, AGRP, AGT, ALOX5, ANGPT2, ANXA1, APP, ARTN, AVP, AXL, BDNF, BMP2, BMP7, BTC, C3, C5, C5AR1, CADM1, CADM3, CALCA, CALCR, CCK, CCL11, CCL19, CCL2, CCL22, CCL24, CCL4, CCL5, CCL7, CCL8, CCR1, CCR10, CCR2, CCR5, CCR7, CCRL2, CD27, CD28, CD40, CD40LG, CD44, CD46, CD47, CD55, CD6, CD70, CD72, CD74, CD80, CDH1, CER1, CGA, CMKLR1, CMKLR2, COL11A1, COL11A2, COL12A1, COL13A1, COL14A1, COL15A1, COL16A1, COL17A1, COL18A1, COL19A1, COL1A1, COL1A2, COL20A1, COL26A1, COL27A1, COL28A1, COL2A1, COL3A1, COL4A1, COL4A2, COL4A3, COL4A4, COL4A5, COL4A6, COL5A1, COL5A2, COL5A3, COL6A1, COL6A2, COL6A3, COL6A5, COL6A6, COL8A1, COL8A2, COL9A1, COL9A2, COPA, CRH, CRLF2, CRTAM, CSF1, CSF1R, CSF2, CSF3, CSPG4, CTLA4, CX3CR1, CXADR, CXCL10, CXCL12, CXCL13, CXCR2, CXCR3, CXCR6, DLK1, DLL1, DLL3, DLL4, DPP4, DSC2, DSG2, EDA, EDN2, EFNA1, EFNA2, EFNA3, EFNA4, EFNA5, EFNB2, EGF, EGFR, EPHA1, EPHA2, EPHA3, EPHA4, EPHA8, EPHB1, EPHB2, EPHB3, EPHB4, EPHB6, EPOR, ERBB3, ERBB4, EREG, ESAM, F2, FAM3C, FAS, FBN1, FGF1, FGF10, FGF17, FGF18, FGF2, FGF5, FGF7, FGFR1, FGFR2, FGFR3, FLT1, FLT3, FLT4, FN1, FZD6, FZD7, FZD9, GAL, GALR2, GAST, GDF1, GDF11, GDF9, GDNF, GHRH, GHSR, GLRA2, GPHA2, GPR19, GPR37, GPR37L1, GPR75, GRIN2A, GRIN2B, GRIN2D, GRN, GRP, GUCY2C, HCRT, HGF, ICAM1, ICOSLG, IFNA21, IFNB1, IFNG, IGF1, IGF2, IL15, IL16, IL1B, IL6, INHA, JAG1, JAM2, JAM3, KDR, KIR2DL3, KISS1, KIT, KLRB1, KLRG2, L1CAM, LAMA3, LAMC1, LAMP1, LEFTY1, LGR4, LGR5, LRP6, LTA, LTBR, MADCAM1, MDK, MERTK, MET, MMP2, MSTN, NAMPT, NCAM1, NGF, NGFR, NMU, NOTCH1, NOTCH2, NOTCH3, NPBWR1, NPFFR1, NPPA, NPR1, NPR2, NPR3, NRG1, NRG2, NRG3, NRP1, NRP2, NRTN, NTF3, NTF4, NTRK1, NTSR1, OMD, OXT, PDCD1, PDGFA, PDGFB, PDGFRA, PDGFRB, PECAM1, PLAUR, PLD2, PLXNB1, PLXNB2, PLXNC1, PMCH, PODXL, POMC, PPBP, PRLHR, PROKR2, PROS1, PSPN, PTGER3, PTGIR, PTHLH, PTN, PTPRC, PVR, PYY, RLN1, RSPO1, RSPO2, RSPO3, RSPO4, SCGB3A1, SCT, SELL, SEMA3E, SEMA4A, SEMA5A, SEMA7A, SPN, SPP1, SSTR1, TBXA2R, TEK, TFRC, TG, TGFB1, TGFB2, TGFB3, THBS1, THY1, TIMP1, TNC, TNF, TNFRSF10B, TNFRSF11B, TNFRSF13B, TNFRSF13C, TNFRSF17, TNFRSF1A, TNFRSF1B, TNFRSF8, TNFSF10, TNFSF11, TNFSF12, TNFSF14, TNFSF15, TNFSF18, TNFSF9, TRH, TSHB, TSLP, TTR, TYRO3, VCAM1, VEGFA, VGF, VIP, VTN, VWF, WNT2, WNT2B, WNT3, WNT4, WNT5A, WNT7A, WNT7B, XCR1

Column: mmc7.xlsx-cell-cell_interactions_sham-gene_b
Caption: Multimedia component 7
Genes (347): ACKR1, ACKR4, ADCYAP1R1, ADGRE5, ADGRG5, ADGRV1, ADM, ADRB2, AGER, AGTR1, AGTR2, AIMP1, ALCAM, ALK, ALOX5AP, AMH, ANGPT1, ANGPT4, ANTXR1, APP, AREG, ARF1, ASGR1, AVPR1A, AXL, BDNF, BMP2, BMP3, BMP4, BMP5, BMP6, BMP7, BMPR1A, BTC, C3AR1, C5AR1, C5AR2, CADM1, CADM4, CALCR, CCKAR, CCKBR, CCL11, CCL17, CCL18, CCL19, CCL27, CCL28, CCL5, CCL7, CCL8, CCR1, CCR10, CCR2, CCR5, CD22, CD226, CD274, CD34, CD38, CD40LG, CD44, CD70, CD80, CD83, CD86, CD96, CELSR2, CELSR3, CKLF, CLCF1, CLEC2D, CNR2, COPA, CRHR2, CRIPTO, CSF1, CSF1R, CSF2, CSF3, CSF3R, CX3CL1, CXCL12, CXCL16, CXCL6, CXCL9, CXCR2, CXCR3, CXCR4, CXCR5, DAG1, DDR1, DLK1, DLL3, DLL4, DPP4, DSC3, DSG2, EDA2R, EDAR, EDNRA, EFNA3, EFNA4, EFNA5, EFNB1, EFNB2, EFNB3, EGF, EGFR, ENHO, ENTPD1, EPB41L1, EPHA1, EPHA2, EPHA3, EPHA4, EPHA5, EPHA6, EPHA7, EPHA8, EPHB1, EPHB2, EPHB3, EPHB4, ERBB3, ERBB4, ESAM, F11R, FAM3C, FAS, FASLG, FGF23, FGF5, FGF7, FGF8, FGF9, FGFR1, FGFR2, FGFR3, FGFRL1, FLT1, FLT3LG, FLT4, FPR1, FPR2, FZD1, FZD10, FZD2, FZD3, FZD4, FZD5, FZD8, GAL, GALR1, GAS6, GDF1, GDF10, GDF11, GDF5, GDF6, GDNF, GHRL, GPHA2, GPI, GPR151, GPRC5B, GPRC5D, GRIN2B, GRIN2C, GRN, GRPR, GUCA2A, HBEGF, HCRTR1, HCRTR2, HGF, HRH1, HTR4, ICOS, IDE, IGF1R, IGF2R, IL10, IL11, IL13RA2, IL15, IL15RA, IL16, IL1A, IL1B, IL1RN, IL2, IL34, IL6, IL7, INHBA, INHBB, ITGAL, JAG1, JAG2, JAM3, KDR, KIR2DL3, KISS1R, KITLG, KL, KLRG1, L1CAM, LCK, LDLR, LGR4, LGR6, LHCGR, LIF, LRP1, LSR, LTB, LTBR, MARCO, MC1R, MC3R, MC4R, MCHR1, MICA, MIF, MRC1, MRC2, MS4A4A, MSTN, NAMPT, NCAM1, NETO2, NGFR, NMUR2, NODAL, NOTCH1, NOTCH2, NOTCH3, NPB, NPPC, NPR1, NPR2, NPR3, NPVF, NPW, NPY1R, NPY2R, NPY4R, NPY5R, NRG1, NRG4, NTF3, NTF4, NTRK1, NTRK2, NTRK3, NTS, OSM, OXTR, P2RY6, PDCD1LG2, PDGFC, PDGFD, PDGFRA, PDGFRB, PGF, PLXNB3, PLXND1, PRLH, PRLHR, PROK2, PSAP, PTGER4, PTH1R, PTH2R, PTN, PTPRK, PTPRR, PTPRS, PTPRZ1, RAET1E, RAET1G, RARRES2, RIPK1, ROR1, ROR2, RPS19, RSPO1, RSPO2, RSPO3, RSPO4, RXFP1, RXFP2, SCTR, SELL, SELPLG, SEMA3A, SEMA3C, SEMA3F, SEMA4C, SEMA4D, SEMA4G, SEMA6D, SEMA7A, SIGLEC1, SLAMF1, SLC7A1, SMO, SORL1, SORT1, SPN, SST, TEK, TGFA, TGFB1, TGFBR3, TNFRSF11A, TNFRSF12A, TNFRSF17, TNFRSF18, TNFRSF1A, TNFRSF1B, TNFRSF25, TNFRSF9, TNFSF10, TNFSF11, TNFSF13B, TNFSF8, TNFSF9, TRHR, TSHR, TYRO3, VEGFA, VEGFB, VEGFC, VIPR1, VIPR2, VSIR, WNT11, WNT2, WNT3, WNT4, WNT5A, WNT5B, WNT7A, XCL2, XPR1

Column: mmc7.xlsx-cell-cell_interactions_tumor-gene_a
Caption: Multimedia component 7
Genes (327): ACE2, ACKR1, ACKR3, ADCYAP1, ADGRG5, ADGRL1, ADORA1, ADORA2A, ADORA2B, ADORA3, ADRB2, AGRP, AGT, ALOX5, ANGPT2, ANXA1, ARTN, AVP, AXL, BDNF, BMP2, BMP7, BTC, C3, C5, C5AR1, CADM1, CADM3, CALCA, CALCB, CALCR, CCK, CCL11, CCL2, CCL22, CCL24, CCL4, CCL5, CCL7, CCL8, CCR1, CCR10, CCR2, CCR3, CCR5, CCR7, CCRL2, CD27, CD28, CD40, CD40LG, CD44, CD46, CD47, CD55, CD70, CD72, CD74, CD80, CDH1, CMKLR1, CMKLR2, COL11A1, COL11A2, COL12A1, COL13A1, COL14A1, COL15A1, COL16A1, COL17A1, COL18A1, COL19A1, COL1A1, COL1A2, COL20A1, COL26A1, COL27A1, COL28A1, COL2A1, COL3A1, COL4A1, COL4A2, COL4A3, COL4A4, COL4A5, COL4A6, COL5A1, COL5A2, COL5A3, COL6A1, COL6A2, COL6A3, COL6A5, COL6A6, COL8A1, COL8A2, COL9A1, COL9A2, COPA, CRH, CRLF2, CSF1, CSF1R, CSF2, CSF3, CSPG4, CX3CR1, CXADR, CXCL10, CXCL12, CXCR2, CXCR6, DLK1, DLL1, DLL3, DLL4, DPP4, DSC2, DSG2, EDA, EFNA1, EFNA2, EFNA3, EFNA4, EFNA5, EFNB2, EGF, EGFR, EPHA2, EPHA3, EPHA4, EPHA8, EPHB1, EPHB2, EPHB3, EPHB4, EPHB6, EPOR, ERBB3, ERBB4, ESAM, F2, FAM3C, FAS, FBN1, FGF1, FGF10, FGF17, FGF18, FGF2, FGF7, FGFR1, FGFR2, FGFR3, FGFR4, FLT1, FLT3, FLT4, FN1, FZD6, FZD7, FZD9, GAL, GALR2, GAST, GDF1, GDF11, GDF9, GDNF, GHRH, GHSR, GLRA2, GPR19, GPR37, GPR37L1, GPR75, GRIN2A, GRIN2B, GRIN2D, GRN, GRP, HCRT, HGF, ICAM1, ICOSLG, IFNA21, IFNB1, IFNG, IGF1, IGF2, IL15, IL16, IL1B, IL6, INHA, JAG1, JAM2, JAM3, KDR, KIR2DL3, KISS1, KIT, KLRG2, L1CAM, LAMA3, LAMC1, LAMP1, LEFTY1, LGR4, LGR5, LRP6, LTBR, MADCAM1, MDK, MERTK, MET, MMP2, MSTN, NAMPT, NCAM1, NGF, NGFR, NMU, NOTCH1, NOTCH2, NOTCH3, NPBWR1, NPFFR1, NPPA, NPR1, NPR2, NPR3, NRG1, NRG2, NRG3, NRP1, NRP2, NRTN, NTF3, NTF4, NTRK1, NTSR1, OMD, OXT, PDCD1, PDGFA, PDGFB, PDGFRA, PDGFRB, PECAM1, PLAUR, PLD2, PLXNB1, PLXNB2, PLXNC1, PMCH, PODXL, POMC, PPBP, PROKR2, PROS1, PSPN, PTGER3, PTGIR, PTHLH, PTN, PTPRC, PVR, RLN1, RSPO1, RSPO2, RSPO3, RSPO4, SCGB3A1, SCT, SELE, SELL, SEMA3E, SEMA4A, SEMA5A, SEMA7A, SPN, SPP1, SSTR1, TBXA2R, TEK, TFRC, TGFB1, TGFB2, TGFB3, THBS1, THPO, THY1, TIMP1, TNC, TNF, TNFRSF11B, TNFRSF13B, TNFRSF13C, TNFRSF17, TNFRSF1A, TNFRSF1B, TNFRSF8, TNFSF10, TNFSF12, TNFSF14, TNFSF18, TNFSF9, TRH, TSHB, TSLP, TTR, TYRO3, UCN, VCAM1, VEGFA, VGF, VTN, VWF, WNT2, WNT2B, WNT3, WNT4, WNT5A, WNT7A, WNT7B, XCR1

Column: mmc7.xlsx-cell-cell_interactions_tumor-gene_b
Caption: Multimedia component 7
Genes (321): ACKR1, ADCYAP1R1, ADGRE5, ADGRG5, ADGRV1, ADM, ADRB2, AGER, AGTR1, AIMP1, ALK, ALOX5AP, AMH, ANGPT1, ANGPT4, ANTXR1, APP, AREG, ARF1, AVPR1A, AXL, BDNF, BMP2, BMP3, BMP4, BMP5, BMP6, BMP7, BMPR1A, BTC, C3AR1, C5AR1, C5AR2, CADM1, CADM4, CALCR, CCKAR, CCKBR, CCL11, CCL17, CCL18, CCL19, CCL27, CCL28, CCL5, CCL7, CCL8, CCR1, CCR10, CCR2, CCR3, CCR5, CD22, CD274, CD34, CD38, CD44, CD70, CD80, CD83, CD86, CD96, CELSR2, CELSR3, CKLF, CLCF1, CLEC2D, CNR2, COPA, CRHR2, CRIPTO, CSF1, CSF1R, CSF2, CSF3, CSF3R, CX3CL1, CXCL12, CXCL16, CXCL6, CXCR2, CXCR4, DAG1, DDR1, DLK1, DLL3, DLL4, DPP4, DSC3, DSG2, EDA2R, EDAR, EFNA3, EFNA4, EFNA5, EFNB1, EFNB2, EFNB3, EGF, ENHO, ENTPD1, EPB41L1, EPHA2, EPHA3, EPHA4, EPHA5, EPHA7, EPHA8, EPHB1, EPHB2, EPHB3, EPHB4, ERBB3, ERBB4, ESAM, F11R, FAM3C, FAS, FASLG, FGF23, FGF7, FGF8, FGF9, FGFR1, FGFR2, FGFR3, FGFR4, FGFRL1, FLT1, FLT3LG, FLT4, FPR1, FZD1, FZD10, FZD2, FZD3, FZD4, FZD5, FZD8, GAL, GALR1, GAS6, GDF1, GDF10, GDF11, GDF5, GDF6, GDNF, GHRL, GLG1, GPI, GPRC5B, GPRC5D, GRIN2B, GRIN2C, GRN, GRPR, HBEGF, HCRTR1, HCRTR2, HGF, HRH1, HTR4, ICOS, IDE, IGF1R, IGF2R, IL10, IL11, IL13RA2, IL15RA, IL16, IL1A, IL1B, IL1RN, IL2, IL34, IL6, IL7, INHBA, INHBB, ITGAL, JAG1, JAG2, JAM3, KDR, KIR2DL3, KISS1R, KITLG, KL, L1CAM, LDLR, LGR4, LGR6, LIF, LRP1, LSR, LTB, LTBR, MC1R, MC3R, MC4R, MCHR1, MICA, MIF, MPL, MRC1, MS4A4A, MSTN, NAMPT, NCAM1, NETO2, NGFR, NMUR2, NOTCH1, NOTCH2, NOTCH3, NPB, NPPC, NPR1, NPR2, NPR3, NPVF, NPW, NRG1, NRG4, NTF3, NTF4, NTRK1, NTRK2, NTRK3, NTS, OSM, OXTR, P2RY6, PDCD1LG2, PDGFC, PDGFD, PDGFRA, PDGFRB, PGF, PLXNB3, PLXND1, PRLHR, PROK2, PSAP, PTGER4, PTH1R, PTH2R, PTN, PTPRK, PTPRR, PTPRS, PTPRZ1, RAET1E, RAET1G, RARRES2, RIPK1, ROR1, ROR2, RPS19, RSPO1, RSPO2, RSPO3, RSPO4, RXFP1, RXFP2, SCGB3A1, SCTR, SELE, SELL, SELPLG, SEMA3A, SEMA3C, SEMA3F, SEMA4C, SEMA4D, SEMA4G, SEMA6D, SEMA7A, SIGLEC1, SLAMF1, SLC7A1, SMO, SORL1, SORT1, SPN, SST, TEK, TGFA, TGFB1, TGFBR3, TNFRSF12A, TNFRSF17, TNFRSF18, TNFRSF1A, TNFRSF1B, TNFRSF25, TNFRSF9, TNFSF10, TNFSF13B, TNFSF8, TNFSF9, TRHR, TSHR, TYRO3, VEGFA, VEGFB, VEGFC, VIPR1, VIPR2, VSIR, WNT11, WNT2, WNT3, WNT4, WNT5A, WNT5B, WNT7A, XCL2, XPR1
